Gene lists read by software from the paper's tables and supplementary files (Rummagene). Names were converted to human gene symbols, whatever the organism studied; row order is not kept.

Genes (9): IRF4, TYR, ASIP, SLC45A2, PLA2G6, MX2, CASP8, MC1R, ATM
Column: nihms335189.nxml--Postulated_gene
Caption: UK, detailed nevus count and pigmentation information has been obtained for cases and controls27. **Table 2**  Summary of results for nevus count/pigmentation/melanoma analyses from the Leeds case-control samples examining the 11 SNPs replicated for melanoma association in this or previous studies. Results are shown for (i) the proportion and significance of log nevus count variation explained by each SNP, adjusted for age and sex among cases and controls (adjusted for case-control status), (ii) the proportion and significance of case-control adjusted pigmentation variation score explained by each SNP, where the score is calculated from factor analysis of 6 correlated pigmentation phenotypes (see Online Methods), (iii) the association with melanoma risk (both as per-allele OR with 95%CI, and by genotype (compared to a baseline of the homozygote for the common allele))CASP8TERT/CLMPT1LSLC45A2IRF4CDKN2A/MTAPTYRATMMC1RASIPMX2PLA2G6TOTAL

Paper: PMC3251256
